Paper: PMC12113261 (part 3 of 3)
Gene lists read by software from the paper's tables and supplementary files (Rummagene). Names were converted to human gene symbols, whatever the organism studied; row order is not kept.

Column: elife-101170-supp12.xlsx-firsttrimester_tissue-gene
Genes (908): AAK1 ABCA5 ABCB1 ABCG2 ABHD11 ABHD17C ABTB2 ACER2 ACER3 ACSL4 ACTR3B ACTR3C ADAM10 ADAM12 ADAM19 ADAMTS6 ADCY7 ADGRG6 ADGRL3 ADHFE1 ADK ADM ADPGK AFF1 AGAP1 AGPAT5 AHR AKAP17A AKT3 ALDH18A1 ALKBH5 ALOX5 AMBRA1 AMD1 AMFR AMOTL1 ANGPT2 ANGPTL4 ANKMY1 ANKRD10 ANKRD12 ANKRD13A ANKRD33 ANKRD9 ANO1 ANXA4 ANXA6 AP3S1 APPBP2 ARF4 ARFGAP1 ARFGAP3 ARFIP1 ARHGAP17 ARHGAP26 ARHGAP30 ARHGAP42 ARHGAP45 ARHGEF12 ARHGEF28 ARL8B ARRDC3 ASCC3 ATAD1 ATF3 ATG13 ATG16L2 ATG7 ATOSA ATP11A ATP2C2 ATXN7 AZI2 AZIN1 BACH1 BANP BASP1 BAZ2B BCAP29 BCAR3 BCAT2 BCKDHB BCL2 BCL6 BCORL1 BET1 BHLHE40 BLTP2 BLTP3B BMAL2 BMP1 BNIP3L BPGM BRAF BRWD1 BZW1 BZW2 C10orf90 C1QTNF1 C1QTNF6 C1orf115 C21orf91 C2CD3 C2orf72 C6orf62 C9 CACUL1 CALM1 CALU CAMSAP2 CANT1 CAP2 CAPN6 CAPN7 CASP4 CASTOR2 CATSPERB CBLB CC2D2B CCDC66 CCDC68 CCDC69 CCDC93 CCND3 CCP110 CCSAP CD164 CD200 CD99L2 CDC42EP4 CDK19 CDO1 CDYL2 CEBPA CEBPB CECR2 CEP68 CEP85 CERS4 CGB3 CHD9 CHMP4B CHODL CHPF CHSY1 CILK1 CIRSR CLCN7 CLDN10 CLIC3 CLIC4 CLINT1 CLIP4 CLK1 CLMB CLMN CNN3 CNST COASY COBLL1 COG3 COL28A1 COQ10B CORO1C CORO2A CORO6 COTL1 CPD CPEB4 CPM CPS1 CPXM2 CRACD CREB3L2 CREBL2 CREBRF CRIM1 CRKL CRLS1 CRY1 CRYBG2 CSF1R CSF2RB CSGALNACT1 CSH1 CSH2 CSHL1 CSNK1E CSNK2A2 CTDSP1 CYP11A1 CYP19A1 CYTH1 CYTH3 DAB2 DACT2 DAGLB DAPK1 DCP2 DDX59 DENND1A DENND2B DENND4A DENND5B DEPDC1B DESI2 DGKI DGKZ DHRSX DHX32 DHX35 DHX8 DIO2 DLGAP2 DNAH11 DNAJC1 DNASE1 DNMT3A DOCK11 DOP1B DOT1L DPM1 DUSP16 DUSP4 DUSP5 DYNLL1 DYRK1A DYSF EBI3 EDEM1 EDEM2 EFHD1 EGLN3 EHD3 ELL ELL2 ELMO1 ENG ENTPD1 EPAS1 EPS8L1 EPS8L2 ERBB2 ERI1 ERLIN1 ERO1A ERP44 ERRFI1 ERVW-1 ETFDH ETV4 ETV5 EVI5 EXOC6B EXPH5 EZR FAM107B FAM114A1 FAM120A FAM120AOS FAM131A FAM135A FAM13A FAM156A FAM171B FAM219A FAM234B FAM43A FANK1 FBLN1 FBRS FDX1 FER1L5 FGD4 FGD6 FHDC1 FHIP2B FLT1 FLVCR2 FMN1 FNDC3A FNDC3B FNIP1 FOXO3 FSTL3 FURIN FYTTD1 FZR1 GABARAPL1 GADD45G GALNT2 GATA2 GCLC GCM1 GCNT1 GDE1 GDF15 GDPD5 GFOD2 GFPT1 GH2 GIGYF2 GLCCI1 GLDN GLIS3 GLRX GMEB2 GNG12 GNG7 GOLGA2 GOLGA3 GOLGA4 GOLGA5 GOLPH3 GOLT1B GORASP2 GP6 GPC3 GPNMB GPR107 GPR157 GPR160 GPR78 GPRC5C GPT2 GPX4 GRAMD1A GRAMD1B GRAMD2B GRB7 GREM2 GRHL1 GRIP1 GRK3 GRK5 GSE1 GSN GTF2A1 GTF2I GTPBP4 GULP1 H2AC6 H4C8 HACL2 HBP1 HDAC2 HDAC5 HERPUD1 HES2 HEXIM1 HIBADH HID1 HILPDA HK2 HM13 HMG20B HOPX HPCAL1 HS3ST3B1 HSD11B2 HSD17B1 HSD3B1 HSDL2 HSPB1 HSPB8 HTRA1 HTRA4 HYCC2 IER2 IFNGR1 IFRD1 IGDCC4 IGF2BP2 IGSF3 IGSF5 IL1R1 IL1RAP IMMP2L IMPA2 INHA INHBA INPP5B INPP5F INSR INTS1 IPPK IRF2BP2 IRS2 ITGA5 ITPK1 ITPRID2 IWS1 JAK2 JMY JPT2 KANSL1L KANSL2 KAT8 KATNBL1 KCNA7 KDM3A KDM4B KDM7A KIAA0232 KIAA0513 KIF13A KIF17 KIF27 KIF2A KLHL24 KLHL5 KLHL8 KLRD1 KMO KMT2E KPNA6 KRT19 KYNU L3MBTL1 LAMA3 LARP4B LCP1 LEP LGALS13 LGALS14 LGALS8 LGMN LHB LIFR LIMCH1 LIMD1 LIPG LMAN1 LNPEP LONP1 LPIN2 LRP8 LRRC1 LSS LYN LYST MACROH2A1 MAFF MAFK MAML3 MAN1A2 MAN1C1 MAOA MAP1LC3B MAP3K13 MAP3K8 MAP3K9 MAST4 MBD2 MBD6 MBTD1 MC1R MEAK7 METTL6 MFSD12 MFSD2A MGAT1 MGAT5 MIA2 MICAL1 MICU3 MID1 MIMS1 MINDY2 MINDY3 MKLN1 MMD MMP11 MOB3A MOCOS MORN3 MSANTD2 MTF1 MTM1 MTMR10 MTMR4 MTMR7 MTNR1B MTSS2 MTUS1 MXD1 MXI1 MYLIP MYLK MYO5B N4BP2L2 NAA11 NABP1 NANS NBPF3 NCF1 NDEL1 NDRG1 NEBL NECTIN3 NECTIN4 NEK7 NEURL1 NFKBIA NFU1 NGLY1 NHSL1 NIBAN2 NIPAL1 NMRK1 NMT2 NOS3 NPAS2 NPIPB15 NPIPB4 NRIP1 NT5C2 NT5DC3 NUCB2 NVL NXF1 OBSCN OBSL1 OGFRL1 OLAH OPHN1 OSBP OSER1 OSMR OSTM1 OTOGL OTUD5 P2RY6 PAFAH2 PAG1 PAK1 PALM2AKAP2 PAM PANK1 PAPPA PAPPA2 PAQR7 PARD6B PATL1 PCDH1 PCDH11Y PCED1B PCF11 PCP4 PDCD4 PDCD6 PDE4D PDLIM2 PDLIM5 PDXK PELI1 PEX3 PGCKA1 PGF PGM1 PGM2 PGRMC2 PHACTR2 PHF21A PHLDB2 PHYHIPL PIK3AP1 PIK3C2B PIK3R1 PIM3 PIP4K2A PIP5K1A PISD PITPNA PKIG PKNOX1 PLCL2 PLEC PLEKHA5 PLEKHA6 PLEKHG6 PLEKHH1 PLEKHM2 PLIN2 PLIN3 PLXDC2 PLXNA3 PMM2 PNKD POGLUT3 POMP POR PPP1R12C PPP1R14C PPP1R15B PPP1R1C PRDX6 PREX1 PRKAG2 PRKCE PRKCZ PRKD3 PRLR PRRC1 PRRG1 PRSS8 PSG1 PSG11 PSG2 PSG3 PSG4 PSG5 PSG6 PSG7 PSG8 PSG9 PTEN PTPN1 PTPRJ PTPRQ PTTG1IP PWWP2B PYGL QSOX1 RAB11A RAB11FIP5 RAB17 RAB1A RAB2A RAB3B RAB3GAP1 RAB7A RAD51C RAI14 RALB RALGAPA2 RANBP2 RANGAP1 RAP1GAP RASA1 RASAL2 RBBP6 RBM22 RBM3 RBMS1 RDH13 REEP5 RELL1 RER1 RHEB RHOBTB1 RHOBTB3 RIN3 RIOX2 RIPK2 RIPOR2 RMDN3 RNF103-CHMP3 RNF11 RNF114 RNF145 RNF207 RNF213 RNMT RPS6KA5 RRAS2 RRBP1 RSRP1 RUBCN RYBP S100P SACK1D SAR1B SASH1 SAT1 SAV1 SCAP SCARB1 SCARB2 SCCPDH SCIN SDC1 SDCBP SEC16A SEC22B SEC23A SEC24A SEC24D SEC61A1 SEC62 SECISBP2L SELENOI SEM1 SEMA3B SEMA4B SEMA7A SERINC3 SERINC5 SERPINB9 SESN1 SESTD1 SFXN3 SGPP2 SGSM1 SH2B2 SH2D5 SH3BP2 SH3BP5 SH3GLB2 SH3KBP1 SH3PXD2A SH3TC1 SH3TC2 SHANK2 SIAH1 SIDT2 SIN3B SIPA1L1 SLC11A2 SLC16A3 SLC23A2 SLC25A35 SLC26A6 SLC26A7 SLC2A1 SLC2A11 SLC30A2 SLC35F2 SLC37A1 SLC38A1 SLC39A8 SLC41A2 SLC43A2 SLC44A1 SLC45A4 SLC4A4 SLC60A2 SLC6A6 SLC6A8 SLC71A2 SLC7A2 SLC7A5 SMARCB1 SNAP23 SNRNP70 SNX10 SNX8 SORBS1 SOS2 SPART SPATA13 SPATA9 SPDYA SPECC1L SPIRE2 SPTLC3 SQSTM1 SRCIN1 SREBF1 SRGAP2 SRP19 SRSF5 ST3GAL1 ST3GAL4 STARD13 STAT5B STEAP4 STK10 STK3 STK40 STON2 STRA6 STS STX3 STX5 STYXL1 SUSD6 SVEP1 SWT1 SYDE1 SYMPK SYNJ2 SYNPO SYT12 TACC2 TANGO2 TANK TAX1BP1 TBC1D1 TBC1D15 TBC1D20 TBL1XR1 TBPL1 TBX20 TBX3 TC2N TCF25 TDP2 TECR TENT5A TERF2IP TESK2 TFAP2A TFPI TGFB1 TGFBR3 TGIF1 TGM2 THOC7 THOP1 THSD4 THSD7A TIMMDC1 TIMP2 TINCR TIPE1 TLE5 TMBIM1 TMCO4 TMED3 TMEM106B TMEM120B TMEM164 TMEM184B TMEM263 TMEM268 TMEM39A TMEM74B TMEM94 TMF1 TNFRSF1B TNIP2 TNS1 TOM1 TOPORS TOR1AIP2 TPBG TPCN1 TPD52 TPD52L1 TRAM2 TRIM14 TRIM25 TRIM5 TRIM55 TRIM62 TRIP11 TRPV6 TTBK2 TUSC3 TUT7 TWIST1 TXNRD1 UAP1 UBALD1 UBC UBE2B UBE2E3 UBE2Q2 UCHL3 UCK2 UFM1 UMAD1 UNC13D UPP1 USP15 USP3 UTP18 UVSSA VEZT VGLL3 VSIR WDR13 WDR86 WHRN WIPI2 WWTR1 XBP1 XIAP XPO6 YIPF2 YIPF6 ZBTB1 ZBTB21 ZBTB38 ZBTB43 ZC2HC1A ZCCHC2 ZDBF2 ZHX2 ZMYND8 ZNF114 ZNF117 ZNF292 ZNF354B ZNF432 ZNF525 ZNF554 ZNF586 ZNF626 ZNF703 ZNF706 ZNF761 ZNF777 ZNF813 ZNF83 ZNF91 ZSWIM8

Column: elife-101170-supp12.xlsx-termtissue-Unnamed_0
Genes (910): ABAT ABCA5 ABCG2 ABHD12 ABHD17C ABHD5 ABTB2 ACAP3 ACER2 ACER3 ACKR2 ACOX3 ACOXL ACSL4 ACSS2 ACTR1A ACTR3C ACVR2B ADAM10 ADAM12 ADAM19 ADGRG6 ADGRL3 ADHFE1 ADK ADM AFF1 AFF3 AGPAT5 AHR AKAP17A AKR1B15 ALDH3B2 ALPK3 AMBRA1 AMD1 AMFR AMMECR1 AMPD3 ANGPTL4 ANK3 ANKDD1A ANKFN1 ANKMY2 ANKRD10 ANKRD12 ANKRD13A ANKRD9 ANO10 ANO2 ANXA4 APBB2 APOL2 APPBP2 APPL2 ARAP2 ARB2A ARFGAP3 ARFIP1 ARHGAP17 ARHGAP26 ARHGAP42 ARHGEF12 ARHGEF37 ARL4C ARL5A ARL8B ARMCX4 ARMH4 ARPC5 ARRDC3 ASXL3 ATF3 ATG13 ATP11A ATP1A1 ATXN2 ATXN7 AUTS2 AZIN1 B4GALT1 BACH1 BAIAP2L1 BANP BAZ2B BCAP29 BCAR3 BCL2 BCL6 BCORL1 BCR BET1 BEX4 BLTP3B BMAL2 BMP1 BORCS5 BPGM BRWD1 BSDC1 BTBD10 BZW1 BZW2 C18orf54 C1QTNF1 C1QTNF6 C1S C1orf115 C21orf91 C2CD3 C2orf72 C9 CA10 CABLES1 CALM1 CAMSAP2 CANT1 CAP2 CAPN6 CARHSP1 CASP4 CAST CATSPERB CBLB CC2D2B CCDC169 CCDC69 CCSAP CCSER2 CD163L1 CD200 CD274 CD99L2 CDK19 CDKL3 CDO1 CDYL2 CEBPB CECR2 CEP295NL CEP68 CEP85 CHD3 CHD9 CHFR CHKA CHMP2B CHODL CHSY1 CHTOP CILK1 CLDN1 CLDN4 CLIC5 CLIP2 CLIP4 CLMB CLMN CLNS1A CLPB CLTB CNGA1 CNOT12 CNOT6L CNST COASY COBLL1 COG7 COL28A1 CORO6 COTL1 CPEB4 CPXM2 CRACD CREB3L2 CREB5 CREBRF CRH CRPPA CRTC3 CRYBG2 CSF1R CSGALNACT1 CSHL1 CSNK2A2 CSRP1 CTDP1 CTDSP1 CXXC5 CYB5R4 CYP11A1 CYP19A1 CYTH2 CYTH3 DAAM1 DAB2 DAB2IP DAGLB DAPK1 DCP2 DCUN1D2 DDX59 DEDD DENND2B DEPDC1B DEPP1 DGCR8 DGKI DGKZ DHX32 DHX8 DLGAP4 DNAJC3 DNM2 DNMT3A DOCK11 DOP1B DOT1L DPYD DRC8 DTNB DUS2 DUSP1 DUSP16 DUSP3 DUSP4 DYNC1LI1 DYRK1A DYSF EBI3 EDEM1 EFCAB13 EFHD1 EFS EGLN2 EHBP1L1 EIF4H ELL ELL2 ELMO1 EMP2 ENDOU ENG ENOSF1 ENSA ENTPD1 EPAS1 EPB41L2 EPB41L4A EPHB2 EPS8L1 ERBB2 ERBIN ERCC1 ERI1 ERV3-1 ERVW-1 ESAM ETFDH ETV5 EXOC6B EXPH5 EZH1 FAM107B FAM120AOS FAM131A FAM135A FAM13A FAM156A FAM171B FAM193B FBLN1 FBRS FDX1 FGD4 FGD6 FGF12 FHDC1 FHIP2B FLCN FLT4 FLVCR2 FMNL1 FNDC3A FOS FOXJ3 FOXN2 FRZB FURIN GAB2 GABPB2 GADD45G GALNT10 GALNT2 GAS7 GASK1A GATA2 GCM1 GDA GDPD1 GDPD5 GFOD2 GH2 GIGYF2 GIPC1 GLDN GLRX GMCL1 GMEB1 GNE GNGT1 GOLGA2 GOLGA4 GOLGA5 GPC3 GPNMB GPR137 GPR78 GRAMD2B GRB7 GRHL1 GRIP1 GRK5 GTF2F2 GTF2IRD2B GULP1 H2AC6 HAPSTR1 HBP1 HDAC2 HDAC5 HECW2 HEG1 HERPUD1 HES2 HEXIM1 HM13 HOPX HPCAL1 HPGD HS3ST3B1 HSD11B2 HSD17B1 HSD3B1 HSPB8 HSPBAP1 HTRA1 HYAL4 HYCC1 IER2 IFNGR1 IGDCC4 IGF2BP2 IGF2BP3 IGSF3 IGSF5 IL1R1 IL1RAP ILDR2 IMPA2 INHBA INO80C INO80D INPP5B INPP5F INSIG1 INSR INTS11 ISM1 ITGA3 ITGA5 ITGB3 ITPK1 ITPKC ITPRID2 ITPRIP ITPRIPL2 JHY KALRN KAT6A KAT8 KATNBL1 KCTD13 KDM6A KDM7A KDSR KIAA0232 KIAA1549 KIF13A KIF27 KIF2A KLHL24 KLHL5 KLHL8 KLRD1 KMO KMT2C KRABD1 KRT19 KYNU L3MBTL1 LAMA3 LAPTM4A LARP4B LCP1 LGALS13 LGALS14 LHFPL2 LIFR LIMCH1 LIMD1 LITAF LMO2 LNPEP LNX2 LPCAT1 LPIN2 LRCH1 LRIF1 LRIG2 LRP8 LRRC1 LRRC41 LSM14A LSS LTN1 LVRN LYN MAEA MAFF MAFK MAN1A2 MAN1C1 MAOA MAP1LC3B MAP2K2 MAP3K8 MAP3K9 MAP7D3 MAPRE3 MARCKS MBD6 MC1R MCUB MECP2 MED12L MED13 MED26 MEF2D MFAP3L MFSD12 MFSD2A MGAT1 MGAT5 MICU3 MIDN MINDY2 MINPP1 MLH3 MMD MMP11 MNMIP1 MOB3A MOCOS MORN3 MTF1 MTFR1 MTFR1L MTIF3 MTM1 MTMR1 MTMR4 MTMR7 MUC15 MUC20 MXD1 MYLK MYO1E MYO9A MZF1 NAA11 NAGK NBDY NBPF11 NBR1 NCMAP NDEL1 NDRG1 NDUFV3 NEB NEBL NECTIN1 NECTIN3 NECTIN4 NEK7 NEURL1 NFKBIZ NHSL1 NIBAN2 NIN NIPAL1 NMNAT2 NOS3 NOTCH2 NPAS2 NPAT NR3C2 NRCAM NRDE2 NRF1 NT5DC3 NUP153 NXF1 OGDH OLAH OPHN1 OSBP OSER1 OSMR OTUD5 PAFAH2 PAK1 PAK3 PALM2AKAP2 PALS1 PAM PAN3 PAPPA PAPPA2 PAQR7 PCDH1 PDCD4 PDE4D PDLIM5 PDPR PDXK PELI1 PEX3 PGCKA1 PGF PGM1 PGM2 PGRMC2 PHACTR2 PHF12 PHF2 PHLDB2 PHYHIPL PI4KA PIK3AP1 PIK3C2B PIP5K1A PISD PITPNM2 PKIB PKIG PKNOX1 PLAC1 PLCB1 PLCG2 PLCL2 PLCXD1 PLCXD2 PLEC PLEKHA1 PLEKHA6 PLEKHG6 PLEKHH1 PLEKHM2 PLGRKT PLIN2 PLIN3 PLPP3 PMS2 POGLUT3 POLR3B POR POSTN POU2F1 POU6F2 PPIL2 PPME1 PPP1CB PPP1R14C PPP1R15B PPP1R3B PPP2R3A PRKAG2 PRKCE PRKCZ PRLR PRRC1 PRRG1 PSG1 PSG11 PSG2 PSG3 PSG4 PSG5 PSG6 PSG7 PSG8 PSG9 PSPC1 PTEN PTGFRN PTPRJ PTPRQ PTS PWWP2B PXDC1 QSOX1 RAB11FIP5 RAB1A RAB3B RAB3GAP1 RAB4B RAB5A RAB6B RAI14 RALGAPA2 RANBP2 RASA1 RASAL2 RASGRP1 RBBP6 RBM10 RBM22 RBM3 RBMS1 RBX1 RCN2 RDH13 RDX RECQL5 REEP5 RELL1 RGCC RGL2 RHOBTB1 RHOBTB3 RHOD RICTOR RIN3 RIPK2 RIPOR2 RMND5B RNF11 RNF114 RNF145 RORA RPS6KA5 RPS6KA6 RRAS2 RSF1 RSU1 RUBCN RYBP SAR1B SAT1 SBF2 SCAPER SCARB1 SCCPDH SCNN1B SDC1 SDHA SEC16A SEC22B SEC24A SEC24D SEM1 SEMA3B SEMA4B SEMA7A SEPTIN10 SEPTIN6 SERINC3 SERINC5 SERPINB2 SERPINB9 SESN1 SESN3 SETD5 SGMS1 SGMS2 SGPP1 SGSM1 SGTA SH3BP2 SH3BP5 SH3PXD2A SH3TC2 SIN3B SIPA1L1 SKIL SLAIN2 SLC11A2 SLC16A4 SLC20A1 SLC22A5 SLC23A2 SLC26A7 SLC27A6 SLC2A11 SLC30A5 SLC35E1 SLC35F2 SLC37A1 SLC38A1 SLC38A2 SLC39A8 SLC41A2 SLC43A2 SLC44A1 SLC44A2 SLC49A4 SLC5A6 SLC60A2 SLC6A2 SLC6A6 SLC7A1 SLC7A2 SLC7A5 SLC7A8 SLCO2A1 SLTM SMAD6 SMARCB1 SMARCD2 SMOC2 SNAP23 SNRPA SNX10 SNX8 SNX9 SORBS1 SOS2 SPART SPATA13 SPDYA SPECC1L SPG21 SPIRE2 SPTLC3 SQSTM1 SRCIN1 SREBF1 SRGAP2 SRPK1 SSBP2 SSU72 ST3GAL1 ST3GAL4 ST3GAL6 STAM2 STAT5B STEAP4 STK10 STK17A STK3 STK40 STMP1 STON2 STRA6 STS STT3B STX11 STX3 STX5 SULT2B1 SUSD6 SVEP1 SWT1 SYDE1 SYMPK SYNPO TAB3 TAF1B TAF7 TANK TAPT1 TBC1D1 TBC1D2B TBK1 TBL1XR1 TBX20 TBX3 TC2N TCF25 TCHH TCP11L2 TDG TDP2 TEAD3 TECR TENT5A TESK2 TFAP2A TFPI TGFB1 TGM2 THAP6 THOC7 THOP1 THSD4 THSD7A TIAM1 TIMP2 TINCR TLE2 TLE5 TLK1 TMCC1 TMCO4 TMEM106B TMEM108 TMEM131 TMEM140 TMEM164 TMEM229B TMEM39A TMEM43 TMEM65 TMEM94 TMF1 TNFAIP1 TNS1 TOM1 TOR1AIP2 TRAF3 TRAF3IP2 TRAM2 TRAPPC11 TRIM25 TRIM34 TRIM40 TRIM62 TRMT9B TRNAU1AP TRPV6 TSLIG1 TSLIG3A TSPAN14 TTBK2 TTC7B TUSC3 TWIST1 TWSG1 TXNDC11 UAP1 UBE2A UBE2E3 UBE2Q2 UCHL3 UCK2 UNC13D UNK UPP1 USF2 USP15 USP16 USP33 USP46 USP6NL USP8 USP9X UVSSA VGLL3 VHL VTI1B VWA5A WBP4 WDR13 WNT2B WWTR1 XBP1 XIAP XPO6 XRN1 YIPF4 YY1AP1 ZBTB21 ZBTB38 ZC2HC1A ZC3H7A ZDHHC1 ZFP2 ZNF117 ZNF212 ZNF217 ZNF24 ZNF274 ZNF28 ZNF292 ZNF362 ZNF468 ZNF507 ZNF554 ZNF586 ZNF587 ZNF600 ZNF662 ZNF703 ZNF706 ZNF777 ZNF91 ZNRF1 ZSCAN18 ZZEF1

Column: elife-101170-supp12.xlsx-termtissue-gene
Genes (920): ABAT ABCA5 ABCG2 ABHD12 ABHD17C ABHD5 ABTB2 ACAP3 ACER2 ACER3 ACKR2 ACOX3 ACOXL ACSL4 ACSS2 ACTR1A ACTR3C ACVR2B ACYP1 ADAM10 ADAM12 ADAM19 ADGRG6 ADGRL3 ADHFE1 ADK ADM AFF1 AFF3 AGPAT5 AHR AKAP17A AKR1B15 ALDH3B2 ALPK3 AMBRA1 AMD1 AMFR AMMECR1 AMPD3 ANGPTL4 ANK3 ANKDD1A ANKFN1 ANKMY2 ANKRD10 ANKRD12 ANKRD13A ANKRD9 ANO10 ANO2 ANXA4 APBB2 APOL2 APPBP2 APPL2 ARAP2 ARB2A ARFGAP3 ARFIP1 ARHGAP17 ARHGAP26 ARHGAP42 ARHGEF12 ARHGEF37 ARL4C ARL5A ARL8B ARMCX4 ARMH4 ARPC5 ARRDC3 ASXL3 ATF3 ATG13 ATP11A ATP1A1 ATXN2 ATXN7 AUTS2 AZIN1 B4GALT1 BACH1 BAIAP2L1 BANP BAZ2B BCAP29 BCAR3 BCL2 BCL6 BCORL1 BCR BET1 BEX4 BGN BLTP3B BMAL2 BMP1 BORCS5 BPGM BRWD1 BSDC1 BTBD10 BZW1 BZW2 C18orf54 C1QTNF1 C1QTNF6 C1S C1orf115 C21orf91 C2CD3 C2orf72 C9 CA10 CABLES1 CALM1 CAMSAP2 CANT1 CAP2 CAPN6 CARHSP1 CASP4 CAST CATSPERB CBLB CC2D2B CCDC169 CCDC69 CCSAP CCSER2 CD163L1 CD200 CD274 CD99L2 CDK19 CDKL3 CDO1 CDYL2 CEBPB CECR2 CEP295NL CEP68 CEP85 CGA CHD3 CHD9 CHFR CHKA CHMP2B CHODL CHSY1 CHTOP CILK1 CLDN1 CLDN4 CLIC5 CLIP2 CLIP4 CLMB CLMN CLNS1A CLPB CLTB CNGA1 CNOT12 CNOT6L CNST COASY COBLL1 COG7 COL28A1 CORO6 COTL1 CPEB4 CPXM2 CRACD CREB3L2 CREB5 CREBRF CRH CRPPA CRTC3 CRYBG2 CSF1R CSF3R CSGALNACT1 CSHL1 CSNK2A2 CSRP1 CTDP1 CTDSP1 CXXC5 CYB5R4 CYP11A1 CYP19A1 CYTH2 CYTH3 DAAM1 DAB2 DAB2IP DAGLB DAPK1 DCP2 DCUN1D2 DDX59 DEDD DENND2B DEPDC1B DEPP1 DGCR8 DGKI DGKZ DHX32 DHX8 DLGAP4 DNAJC3 DNM2 DNMT3A DOCK11 DOP1B DOT1L DPYD DRC8 DTNB DUS2 DUSP1 DUSP16 DUSP3 DUSP4 DYNC1LI1 DYRK1A DYSF EBI3 EDEM1 EFCAB13 EFHD1 EFS EGLN2 EHBP1L1 EIF4H ELL ELL2 ELMO1 EMP2 ENDOU ENG ENOSF1 ENSA ENTPD1 EPAS1 EPB41L2 EPB41L4A EPHB2 EPS8L1 ERBB2 ERBIN ERCC1 ERI1 ERV3-1 ERVW-1 ESAM ETFDH ETV5 EXOC6B EXPH5 EZH1 FAM107B FAM120AOS FAM131A FAM135A FAM13A FAM156A FAM171B FAM193B FBLN1 FBLN7 FBRS FDX1 FGD4 FGD6 FGF12 FHDC1 FHIP2B FLCN FLT4 FLVCR2 FMNL1 FNDC3A FOS FOXJ3 FOXN2 FRZB FURIN GAB2 GABPB2 GADD45G GALNT10 GALNT2 GAS7 GASK1A GATA2 GCM1 GDA GDPD1 GDPD5 GFOD2 GH2 GIGYF2 GIPC1 GLDN GLRX GMCL1 GMEB1 GNE GNGT1 GOLGA2 GOLGA4 GOLGA5 GPC3 GPNMB GPR137 GPR78 GRAMD2B GRB7 GRHL1 GRIP1 GRK5 GTF2F2 GTF2IRD2B GULP1 H2AC6 HAPSTR1 HBP1 HDAC2 HDAC5 HECW2 HEG1 HERPUD1 HES2 HEXIM1 HM13 HOPX HPCAL1 HPGD HS3ST3B1 HSD11B2 HSD17B1 HSD3B1 HSPB8 HSPBAP1 HTRA1 HYAL4 HYCC1 IER2 IFNGR1 IGDCC4 IGF2BP2 IGF2BP3 IGSF3 IGSF5 IL1R1 IL1RAP ILDR2 IMPA2 INHBA INO80C INO80D INPP5B INPP5F INSIG1 INSR INTS11 ISM1 ITGA3 ITGA5 ITGB3 ITPK1 ITPKC ITPRID2 ITPRIP ITPRIPL2 JHY KALRN KAT6A KAT8 KATNBL1 KCTD13 KDM6A KDM7A KDSR KIAA0232 KIAA1549 KIF13A KIF27 KIF2A KLHL24 KLHL5 KLHL8 KLRD1 KMO KMT2C KRABD1 KRT19 KYNU L3MBTL1 LAMA3 LAPTM4A LARP4B LCP1 LGALS13 LGALS14 LHFPL2 LIFR LIMCH1 LIMD1 LITAF LMO2 LNPEP LNX2 LPCAT1 LPIN2 LRCH1 LRIF1 LRIG2 LRP11 LRP8 LRRC1 LRRC41 LSM14A LSS LTN1 LVRN LYN MAEA MAFF MAFK MAN1A2 MAN1C1 MAOA MAP1LC3B MAP2K2 MAP3K8 MAP3K9 MAP7D3 MAPRE3 MARCKS MBD6 MC1R MCUB MECP2 MED12L MED13 MED26 MEF2D MFAP3L MFSD12 MFSD2A MGAT1 MGAT5 MICU3 MIDN MINDY2 MINPP1 MLH3 MMD MMP11 MNMIP1 MOB3A MOCOS MORN3 MTF1 MTFR1 MTFR1L MTIF3 MTM1 MTMR1 MTMR4 MTMR7 MUC15 MUC20 MXD1 MYLK MYO1E MYO9A MZF1 NAA11 NAGK NBDY NBPF11 NBR1 NCMAP NDEL1 NDRG1 NDUFV3 NEB NEBL NECTIN1 NECTIN3 NECTIN4 NEK11 NEK7 NEURL1 NFKBIZ NHSL1 NIBAN2 NIN NIPAL1 NMNAT2 NOS3 NOTCH2 NPAS2 NPAT NR3C2 NRCAM NRDE2 NRF1 NT5DC3 NUP153 NXF1 OGDH OLAH OPHN1 OSBP OSER1 OSMR OTUD5 PAFAH2 PAK1 PAK3 PALM2AKAP2 PALS1 PAM PAN3 PAPPA PAPPA2 PAQR7 PCDH1 PDCD4 PDE4D PDLIM5 PDPR PDXK PELI1 PEX3 PGCKA1 PGF PGM1 PGM2 PGRMC2 PHACTR2 PHF12 PHF2 PHLDB2 PHYHIPL PI4KA PIK3AP1 PIK3C2B PIP5K1A PISD PITPNM2 PKIB PKIG PKNOX1 PLAC1 PLCB1 PLCG2 PLCL2 PLCXD1 PLCXD2 PLEC PLEKHA1 PLEKHA6 PLEKHG3 PLEKHG6 PLEKHH1 PLEKHM2 PLGRKT PLIN2 PLIN3 PLPP3 PMS2 POGLUT3 POLR3B POR POSTN POU2F1 POU6F2 PPIL2 PPME1 PPP1CB PPP1R14C PPP1R15B PPP1R3B PPP2R3A PRKAG2 PRKCE PRKCZ PRLR PRRC1 PRRG1 PSG1 PSG11 PSG2 PSG3 PSG4 PSG5 PSG6 PSG7 PSG8 PSG9 PSPC1 PTEN PTGFRN PTPRJ PTPRQ PTS PWWP2B PXDC1 QSOX1 RAB11FIP5 RAB1A RAB3B RAB3GAP1 RAB4B RAB5A RAB6B RAI14 RALGAPA2 RANBP2 RASA1 RASAL2 RASGRP1 RBBP6 RBM10 RBM22 RBM3 RBMS1 RBX1 RCN2 RDH13 RDX RECQL5 REEP5 RELL1 RGCC RGL2 RHOBTB1 RHOBTB3 RHOD RICTOR RIN3 RIPK2 RIPOR2 RMND5B RNF11 RNF114 RNF145 RORA RPS6KA5 RPS6KA6 RRAS2 RSF1 RSU1 RUBCN RYBP SAR1B SAT1 SBF2 SCAPER SCARB1 SCCPDH SCNN1B SDC1 SDHA SEC16A SEC22B SEC24A SEC24D SEM1 SEMA3B SEMA4B SEMA7A SEPTIN10 SEPTIN6 SERINC3 SERINC5 SERPINB2 SERPINB9 SESN1 SESN3 SETD5 SGMS1 SGMS2 SGPP1 SGSM1 SGTA SH3BP2 SH3BP5 SH3PXD2A SH3TC2 SIN3B SIPA1L1 SKIC8 SKIL SLAIN2 SLC11A2 SLC16A4 SLC20A1 SLC22A5 SLC23A2 SLC26A7 SLC27A6 SLC2A11 SLC30A5 SLC35E1 SLC35F2 SLC37A1 SLC38A1 SLC38A2 SLC39A8 SLC41A2 SLC43A2 SLC44A1 SLC44A2 SLC49A4 SLC5A6 SLC60A2 SLC6A2 SLC6A6 SLC7A1 SLC7A2 SLC7A5 SLC7A8 SLCO2A1 SLTM SMAD6 SMARCB1 SMARCD2 SMOC2 SNAP23 SNRPA SNX10 SNX8 SNX9 SORBS1 SOS2 SPART SPATA13 SPDYA SPECC1L SPG21 SPIRE2 SPTLC3 SQSTM1 SRCIN1 SREBF1 SRGAP2 SRPK1 SSBP2 SSU72 ST3GAL1 ST3GAL4 ST3GAL6 STAM2 STARD8 STAT5B STEAP4 STK10 STK17A STK3 STK40 STMP1 STON2 STRA6 STS STT3B STX11 STX3 STX5 SULT2B1 SUSD6 SVEP1 SWT1 SYDE1 SYMPK SYNPO TAB3 TAF1B TAF7 TANK TAPT1 TBC1D1 TBC1D2B TBK1 TBL1XR1 TBX20 TBX3 TC2N TCF25 TCHH TCP11L2 TDG TDP2 TEAD3 TECR TENT5A TESK2 TFAP2A TFPI TGFB1 TGM2 THAP6 THOC7 THOP1 THSD4 THSD7A TIAM1 TIMP2 TINCR TLE2 TLE5 TLK1 TMCC1 TMCO4 TMEM106B TMEM108 TMEM131 TMEM140 TMEM164 TMEM229B TMEM39A TMEM43 TMEM65 TMEM94 TMF1 TNFAIP1 TNS1 TOM1 TOR1AIP2 TRAF3 TRAF3IP2 TRAM2 TRAPPC11 TRIM25 TRIM34 TRIM40 TRIM62 TRMT9B TRNAU1AP TRPV6 TSLIG1 TSLIG3A TSPAN14 TTBK2 TTC7B TUSC3 TWIST1 TWSG1 TXNDC11 UAP1 UBE2A UBE2E3 UBE2Q2 UCHL3 UCK2 UNC13D UNK UPP1 USF2 USP15 USP16 USP33 USP46 USP6NL USP8 USP9X UVSSA VGLL3 VHL VTI1B VWA5A WBP4 WDR13 WNT2B WWTR1 XBP1 XIAP XPO6 XRN1 YIPF4 YY1AP1 ZBTB21 ZBTB38 ZC2HC1A ZC3H7A ZDHHC1 ZFP2 ZNF117 ZNF212 ZNF217 ZNF24 ZNF274 ZNF28 ZNF292 ZNF362 ZNF468 ZNF507 ZNF554 ZNF586 ZNF587 ZNF600 ZNF662 ZNF703 ZNF706 ZNF777 ZNF91 ZNRF1 ZSCAN18 ZZEF1
